Source: Rummagene, which extracts columns of genes from supplementary tables. Genes are given as human symbols even where the study used another organism, and not in the table's order.

Genes (5): SERINC2, B4GALNT2, MGLL, MUC5AC, AKR1C1
Column: 41419_2022_5507_MOESM11_ESM.xlsx-Sheet1-Gene
Caption: (Thermo Fisher Scientific Inc., MA, USA). RNA was then reverse transcribed into cDNA (3000 ng/**1**)  Supplement Table 1

Paper: PMC9780207
